Source: Rummagene, which extracts columns of genes from supplementary tables. Genes are given as human symbols even where the study used another organism, and not in the table's order.

Genes (9): BRAF, EGFR, FGFR1, GNAS, JAK2, KRAS, NPM1, PTPN11, SMO
Column: 13104_2014_3327_MOESM1_ESM.docx-0-ABL1
Caption: CT which allows the characterization of mutational hotspots in 50 cancer-related genes (Additional file **1**)  Additional file 1: Table S1: List of genes covered in the Cancer Hotspot Panel v2. Table S2. Sequencing outputs from Ion Torrent PGM. Table S3. Variant distribution of normal ovary. Figure S1. Category of DNA substitution. Majority of substitution were of transition substitution (purine-purine and pyrimidine-pyrimidine). (DOCX 200 KB)

Genes (8): CDH1, ERBB2, FGFR2, JAK3, MET, NRAS, RB1, SRC
Column: 13104_2014_3327_MOESM1_ESM.docx-0-AKT1

Genes (9): CDKN2A, ERBB4, FGFR3, HNF1A, IDH2, MLH1, PDGFRA, RET, STK11
Column: 13104_2014_3327_MOESM1_ESM.docx-0-ALK

Genes (9): CSF1R, EZH2, FLT3, HRAS, KDR, MPL, PIK3CA, SMAD4, TP53
Column: 13104_2014_3327_MOESM1_ESM.docx-0-APC

Genes (9): CTNNB1, FBXW7, GNA11, IDH1, KIT, NOTCH1, PTEN, SMARCB1, VHL
Column: 13104_2014_3327_MOESM1_ESM.docx-0-ATM

Genes (8): APC, EGFR, FGFR3, KDR, MET, PDGFRA, RET, SMO
Column: 13104_2014_3327_MOESM1_ESM.docx-2-Sample_ID_Gene

Paper: PMC4242548
